Source: Rummagene, which extracts columns of genes from supplementary tables. Genes are given as human symbols even where the study used another organism, and not in the table's order.

Genes (7): ACTB, ATG5, ATG7, HK2, IL6, SLC2A1, TREM2
Column: diseases-13-00060.nxml-Table_1-Gene

Paper: PMC11854088
